Gene lists read by software from the paper's tables and supplementary files (Rummagene). Names were converted to human gene symbols, whatever the organism studied; row order is not kept.

Genes (18): ABCC4, RPS14, RPL9, PRSS2, MT-ATP6, B4GALNT2, ACOT11, EEF1A1, APOL3, SYT4, RPS15, EME2, RPL36, JAM2, TRMT9B, RPL31, PGM2L1, DCSTAMP
Column: Data_Sheet_1.docx-1-Gene_symbol
Caption: Supplementary Table **A**  Click here for additional data file

Genes (9): MYBPC2, MB, MAP4K4, ENO3, PDLIM5, COX7B, CA3, RPL19, HS3ST6
Column: fgene-09-00441.nxml--Gene_symbol
Caption: Table **6**  Top 10 transcripts identified by Phenotypic Impact factor (PIF) analysis with FDR adjusted P-value < 0.05MBENO3CA3MYBPC2RPL19COX71AHS3ST6MAP4K4COX7BPDLIM5

Paper: PMC6182065
